Paper: PMC13585449
Source: Rummagene, which extracts columns of genes from supplementary tables. Genes are given as human symbols even where the study used another organism, and not in the table's order.

Column: szag083_supplementary_data.pdf-0-Pre-treatment
Genes (13): C3, CCL2, CCL22, CD79A, CHIT1, ICAM1, IL34, KITLG, MMP12, MMP8, NPY, NSF, TNFSF14
